Paper: PMC6196312
Gene lists read by software from the paper's tables and supplementary files (Rummagene). Names were converted to human gene symbols, whatever the organism studied; row order is not kept.

Column: fmicb-09-02464.nxml--Gene
Caption: Table **3**  Expression kinetics of 21 transcripts significantly induced or repressed in human monocyte derived macrophages of eight donors after 4 h infection with an L. braziliensis isolate of a cutaneous leishmaniasis patient from Corte de Pedra, BrazilLRRK2NUP214TRERF1TP53IL10RBMAPK14TLR8NDUFA11PARK7XPO6MYD88HFRP1NUP93IL15RANUB1UBCTXRND1MT1XMT1MHSPA1A
Genes (63): CAMKK2, CILK1, ECT2, ETS2, HIC1, HSPA1A, ISCA2, ISCU, JAK2, KLHL21, LRRK2, MAP2K3, MAP2K5, MAPK14, MAVS, MFNG, MRPL16, MRPL19, MRPL41, MRPL52, MRPL57, MRPS14, MRPS35, MT1E, MT1F, MT1G, MT1H, MT1M, MT1X, MTOR, MYD88, NDUFA11, NDUFB10, NDUFB8, NDUFC1, NDUFS2, NDUFS3, NDUFV3, NOD2, NUB1, NUP214, NUP62, NUP93, PARK7, PDHB, PELI1, PLCB2, RANBP10, SPSB1, STAT1, STAT5A, TFAM, TLR8, TP53, TRAF7, TRERF1, TXNRD1, TYK2, UBAP1, UBC, USP12, XPO6, YPEL3

Column: fmicb-09-02464.nxml--Transcript
Genes (17): HSPA1A, IL10RB, IL15RA, LRRK2, MAPK14, MT1M, MT1X, NDUFA11, NUB1, NUP214, NUP93, PARK7, TLR8, TP53, TRERF1, UBC, XPO6
